Paper: PMC4059943
Gene lists read by software from the paper's tables and supplementary files (Rummagene). Names were converted to human gene symbols, whatever the organism studied; row order is not kept.

Column: main.nxml--Gene
Caption: in regions that are either close to the coupling helices or lie within them. **Table 2**  Mutations in ABC transportersABCA1ABCA3ABCB4ABCB11ABCC2ABCC6ABCC7ABCC8ABCG2
Genes (9): ABCA1, ABCA3, ABCB11, ABCB4, ABCC2, ABCC6, ABCC8, ABCG2, CFTR
